Gene lists read by software from the paper's tables and supplementary files (Rummagene). Names were converted to human gene symbols, whatever the organism studied; row order is not kept.

Genes (35): TDRD1, RABEP2, MSH5, WT1, LCORL, SNRPG, MAP2, RAB5C, RCCD1, ATP5MK, OSBPL8, MYOF, ZBTB14, DDC, ST7L, ACYP2, ANK3, CFAP119, FLRT3, MYO5A, HERC2, CHMP1A, EXO1, NDUFC1, HLCS, PRMT7, CD59, ZNF529, SORBS1, RTN4, SCAI, CENPE, HAGH, ZNF484, DYSF
Column: 1476-4598-13-64-S5.xls-IRF1_exon_good-Unnamed_1
Caption: was designed to identify skipped exon events in the transcriptome (Figure 7A, Additional file **5**)  Additional file 5: Table S1List of genes differentially expressed in the transcriptome analyses after IRF-1 treatment  Click here for file

Paper: PMC4113144
